Paper: PMC9492672 (part 1 of 35)
Gene lists read by software from the paper's tables and supplementary files (Rummagene). Names were converted to human gene symbols, whatever the organism studied; row order is not kept.

Column: 41467_2022_33140_MOESM6_ESM.xlsx-322320_3_data_set_6842450_rh6lh-ligand
Caption: and astrocytes that were primarily enriched in “GM” (MIC1, OPC1, and AST1) and “WM” (MIC**3**)  Supplementary Data 3
Genes (233): A2M, ADAM12, ADAM15, ADAM17, ADAM2, ADAM9, ADCYAP1, ADM, AGT, AIMP1, ALCAM, ANGPT1, ANGPT2, ANGPTL3, ANXA1, APOE, APP, AVP, BDNF, BMP1, BMP2, BMP5, BMP6, BMP7, BTC, C3, C5, CADM1, CADM2, CADM3, CADM4, CALCB, CALM2, CALM3, CALR, CD2, CD320, CD58, CD86, CD99, CDH15, CDH2, CDH3, CDH4, CDH5, CDH6, CDH9, CELSR2, CLSTN1, CMTM6, CMTM8, CNTN1, CNTN2, CNTNAP1, COL4A1, COL5A3, COMP, COPA, CORT, CRH, CSF1, CX3CL1, DKK1, DKK2, DLK1, DLL1, DSC2, DSC3, DSCAM, DSG2, EFEMP1, EFNA5, EFNB2, ESAM, F11R, F7, F8, FAT1, FAT2, FAT3, FAT4, FGF1, FGF10, FGF12, FGF13, FGF14, FGF18, FGF2, FGF5, FGF7, FGF9, FN1, GAS6, GDNF, GPI, GPNMB, HAS2, HEBP1, HLA-E, HMGB2, HSP90B1, HSPG2, ICAM5, IGF1, IL16, IL18, INHA, INHBA, INHBB, ITGAM, ITGB1, JAG1, JAG2, JAM2, JAM3, L1CAM, LAMA1, LAMA2, LAMB1, LAMC2, LAMC3, LGALS3, LIPH, LRPAP1, LRRC4, LRRC4B, MAG, MANF, MAPT, NAMPT, NCAM1, NDP, NECTIN1, NECTIN2, NEGR1, NFASC, NID1, NLGN1, NLGN2, NLGN3, NPNT, NPTN, NPY, NRG1, NRG2, NRG3, NRXN1, NTN1, NTN4, NUCB2, NXPH1, NXPH3, OCLN, PCDH1, PCDH10, PCDH15, PCDH7, PCDH9, PDGFA, PDGFB, PDGFC, PDYN, PECAM1, PENK, PGF, PIK3CB, PKD1, PLAT, PLAU, PLXNB3, PMCH, PROS1, PSAP, PSEN1, PTDSS1, PTHLH, PTN, PTPRC, PTPRF, PTPRM, RABEP1, RELN, RET, RGMA, ROBO1, ROBO2, RSPO2, RSPO3, RTN4, SDK1, SDK2, SELPLG, SEMA3A, SEMA3B, SEMA3C, SEMA3F, SEMA4D, SEMA5A, SEMA6D, SEMA7A, SERPINA1, SERPINE2, SHH, SLIT1, SLIT2, SPP1, SST, TF, TFPI, TG, TGFA, TGFB2, TGFB3, THBS1, THBS2, TIMP1, TNC, TNFSF10, TRO, TSHB, UTS2, VEGFA, VEGFB, VEGFC, VEGFD, VIP, VTN, VWF, WNT10B, WNT3, WNT4, WNT7A, YARS1

Column: 41467_2022_33140_MOESM6_ESM.xlsx-322320_3_data_set_6842450_rh6lh-target
Caption: and astrocytes that were primarily enriched in “GM” (MIC1, OPC1, and AST1) and “WM” (MIC**3**)  Supplementary Data 3
Genes (619): ABCA1, ABL2, ABLIM1, ABR, ABTB2, ABTB3, ACAP1, ACOX2, ACTN1, ACVR1, ADAMTS19, ADAMTSL1, ADCY8, ADGRL3, ADGRV1, ADK, ADRA1A, AFDN, AFF1, AGMO, AGT, AHNAK, AIG1, AJAP1, AKAP13, ALMS1, ANGPT2, ANGPTL1, ANKFN1, AOX1, APCDD1, APOE, AQP4, ARHGDIA, ARHGEF10L, ARID5B, ARRB1, ARSB, ARSG, ASAP1, ASIC2, ASIC4, ASPH, ASTN2, ATF4, ATG5, ATL2, ATP10B, ATP1A1, ATP1A4, ATP1B1, ATP2A2, ATP2B1, ATP2B2, ATP8B4, B3GAT2, BAG1, BAIAP2, BCAR3, BCAS1, BCL11A, BCL2, BCL2L11, BCR, BHLHE40, BMP7, BMPER, BMPR2, BRINP3, BRSK1, BTBD9, C18orf63, C8orf88, CABLES1, CACNA1C, CACNA2D1, CACNB2, CADM1, CADPS, CADPS2, CALB2, CALY, CAMKK1, CAMTA1, CAPN2, CARMIL1, CAT, CAV1, CBLB, CBR3, CCBE1, CCDC12, CCDC175, CCNJL, CCSER1, CD226, CD38, CD9, CDH13, CDH2, CDH4, CDH6, CDK14, CELF4, CELSR2, CHD9, CHI3L1, CHN1, CHRDL1, CHST11, CIRBP, CIT, CNMD, CNTN1, CNTN6, CNTNAP2, CNTRL, COBL, COL4A1, COL4A2, COL4A3, COL5A3, COLQ, COMP, COTL1, CPE, CPEB4, CREB3L2, CRMP1, CRYAB, CSF1, CSF1R, CTNNA2, CTSB, CUX1, CXCL14, CYP19A1, CYP2J2, CYP7B1, DAAM2, DACH1, DCC, DCLK1, DCX, DDX5, DGKI, DHRS3, DLC1, DMD, DNAJC6, DOCK3, DOCK5, DPP6, DPYSL2, DRC1, DRC11, DSCAM, DSCAML1, DST, DSTN, ECHDC2, EDIL3, EDNRB, EEF1A2, EFCAB6, EFNA5, EFNB2, EGFR, EGR1, EGR3, EHBP1, ELAPOR1, ELF1, ELMO1, ELMOD1, ENC1, ENDOU, ENO2, EPHA4, EPS15, EPS15L1, ERBB4, ERC1, ESRRG, ETS2, ETV1, ETV6, EYA1, EYA2, FABP3, FABP7, FAM171B, FAM184B, FAT3, FBXL13, FERMT2, FGD1, FGF12, FGF7, FGFR2, FHOD3, FILIP1L, FKBP5, FLNB, FLT1, FNDC3A, FOXN3, FOXO1, FRMD6, FTL, FTO, FYB2, FYN, GAB2, GABBR1, GABBR2, GABRB1, GABRB3, GAD1, GAP43, GARNL3, GCLC, GDAP1, GFAP, GFRA1, GIT2, GLIPR2, GLIS3, GLMN, GLT8D2, GNAO1, GNAZ, GPC6, GPM6A, GPR158, GPRC5B, GPRC5C, GRAMD1B, GRAMD2B, GREB1, GREB1L, GRIA2, GRIA3, GRIN2B, GRK3, GRK5, GRM3, GUCY1A2, GULP1, H2AZ1, HCRTR2, HDAC9, HEYL, HK2, HLF, HMCN1, HMGCS1, HPRT1, HS3ST3A1, HS6ST2, HSD11B1, HTT, ID2, ID3, IFRD1, IGF1R, IGFBP2, IGFBP5, IGSF1, IGSF6, IKZF3, IL10RA, IL18, IL21R, IL2RA, INPP5D, IRAG1, IRS2, ITGA6, ITGB1, ITGB4, ITGB5, ITPR1, JARID2, JMJD1C, KANK1, KAZN, KCNH5, KCNIP4, KCNMA1, KDM3A, KIAA1217, KIF13A, KIRREL3, KLHL29, KSR2, KYNU, LAMA1, LAMA5, LAMC3, LANCL1, LCA5, LHFPL6, LIFR, LMO4, LPAR1, LRIG3, LRRTM3, LTBP1, LTBP4, LUZP2, LYZ, MAGI1, MAMDC2, MAML3, MAN1A1, MAP2, MAP3K14, MAP3K19, MAP3K5, MAP3K8, MAP7, MAPK1, MAPK10, MAPT, MAST4, MAT2A, MATN2, MATN4, MBNL1, MBP, MCPH1, MED15, MEF2C, MEIS1, METTL24, MICAL2, MID1, MKX, MSR1, MT3, MTCL2, MYH9, MYL12B, MYO16, MYOM2, NAV1, NAV2, NAV3, NCAM1, NCF2, NDST3, NDUFA8, NEDD4L, NEDD9, NEFL, NEFM, NELL1, NFAT5, NFIB, NFIX, NIPAL1, NMNAT2, NNAT, NOL4, NR2F1, NR6A1, NRCAM, NRN1, NRP2, NRXN2, NRXN3, NTN1, NTRK3, NUCLEOLIN, NWD2, OLFM1, PAK1, PALLD, PARD3B, PAWR, PCSK5, PDE4B, PDE4D, PDE4DIP, PDGFC, PDGFRB, PDIA3, PDLIM3, PDZRN3, PEBP4, PER3, PGBD5, PHACTR1, PHC2, PHLPP1, PHYHIP, PI4KA, PIK3AP1, PIK3R5, PIP4K2A, PLA2G4A, PLA2G7, PLA2R1, PLAU, PLCB1, PLCD3, PLEC, PLEKHA7, PLEKHG4B, PLOD2, PLP1, PMEPA1, POLB, PON2, POU2F2, POU6F2, PPP2R2B, PREX1, PREX2, PRICKLE2, PRKACB, PRKAG2, PRKCA, PRKCB, PRKCE, PRKCG, PRKD3, PRKG1, PRKN, PRR16, PRR5L, PRRX1, PSMA1, PSMB5, PTBP2, PTCH1, PTK2B, PTN, PTPRG, PTPRM, PXDNL, RAI14, RAPGEF1, RASGEF1B, RASGRF1, RBPJ, RBPJL, REEP2, REL, RFTN1, RFX4, RGMA, RGR, RGS4, RGS7, RNF144B, ROBO1, RORA, RPL8, RPS11, RREB1, RTN1, RUNDC3A, SAMSN1, SARDH, SATB1, SATB2, SBF2, SCG2, SCG5, SCN3A, SDC2, SEC14L1, SEC24D, SEMA3A, SEMA3B, SEMA3E, SEMA4A, SEMA7A, SERINC1, SEZ6L, SGCD, SH3GL2, SH3GL3, SH3KBP1, SHC3, SHISA4, SIK2, SIRT2, SKI, SLA, SLC12A5, SLC16A1, SLC1A2, SLC20A1, SLC22A23, SLC24A4, SLC25A37, SLC28A1, SLC38A1, SLC38A3, SLC39A12, SLC4A10, SLC6A1, SLC6A15, SLC7A10, SLC8A1, SLIT2, SMAD3, SMAD6, SMARCA2, SMARCD3, SMG1, SMOX, SMYD3, SNAP25, SNAP91, SNED1, SNTB1, SNX32, SOD1, SORBS1, SORCS2, SOX5, SOX6, SPAG9, SPARC, SPARCL1, SPOCK1, SPOCK3, SPON1, SPRED2, SPTBN1, SRCIN1, SRPX, SRPX2, SST, ST6GAL1, ST6GALNAC5, STARD13, STAT3, STK39, STMN2, STON2, STX7, STXBP6, SUCLA2, SULF1, SULF2, SUSD6, SYBU, SYNPO, SYP, SYT1, SYT13, SYT4, TAF15, TAFA1, TAGLN3, TBC1D5, TBL1XR1, TCF12, TEAD1, TEC, TGFBR2, TGFBR3, THSD7A, THY1, TIMP2, TMEM132C, TMEM160, TMEM178A, TMEM178B, TMEM61, TNC, TNFRSF10D, TNIP1, TNK2, TNS1, TPM1, TSHZ2, TSPAN13, TSPAN5, TTYH1, TUBA4A, TUBB, TUBB4B, TUFT1, TUSC3, TXN2, TXNIP, UBE2R2, UBE2S, UMAD1, UNC5D, USH1C, UTRN, VAV3, VCAN, VCL, VSNL1, WEE1, WIF1, WIPF1, WIPI1, WNK2, XIAP, XKR5, YWHAB, YWHAG, YWHAH, ZBTB16, ZBTB20, ZEB1, ZFP36L1, ZMYND8, ZNF704, ZNF804A

Column: 41467_2022_33140_MOESM5_ESM.xlsx-322320_3_data_set_6842449_rh6lh-MIC_Knn_m1
Caption: segregation, we identified pathways that are differentially weighted in each microglia subtype using gene module**2**  Supplementary Data 2
Genes (1231): AAK1, AATF, ABCB7, ABHD18, ABI1, ABL1, ABL2, ABLIM2, ACAD11, ACAP2, ACBD6, ACE, ACER2, ACER3, ACP2, ACTR3, ADAM19, ADAM9, ADAMTS6, ADCY6, ADD1, ADGB, ADIPOR2, ADK, AFF2, AFF4, AFTPH, AGFG1, AGK, AGO3, AGPS, AHCTF1, AHCYL2, AHNAK, AKAP10, AKAP7, AKR1A1, ALDH1L2, ALG5, ALPK1, AMBRA1, ANAPC1, ANAPC4, ANGPTL1, ANKFY1, ANKHD1, ANKIB1, ANKMY2, ANKRD10, ANKRD12, ANKRD17, ANKRD31, ANKRD44, ANO6, AP1G1, AP3B1, AP3M1, AP5M1, APH1B, AQR, ARB2A, ARCN1, ARFGEF2, ARFIP1, ARHGAP15, ARHGAP26, ARHGEF12, ARID1A, ARID1B, ARID2, ARID3B, ARID4A, ARIH1, ARL15, ARMC10, ARSG, ARSK, ASB3, ASB7, ASCC2, ASCC3, ASF1A, ASH1L, ASH2L, ASXL2, ATAD2B, ATF1, ATF6, ATF7IP, ATG16L1, ATL3, ATM, ATOSA, ATP11A, ATP13A3, ATP2C2, ATP9B, ATR, ATRN, ATRX, ATXN10, AUH, AVL9, B2M, BABAM2, BANK1, BAZ1B, BAZ2A, BBS9, BBX, BCAS3, BCL2L13, BCLAF1, BDP1, BICD2, BID, BIRC6, BLTP1, BORCS5, BPTF, BRAP, BRCC3, BRWD1, BTAF1, BTBD10, BTBD7, BTBD9, BTK, C2CD3, C2CD5, CALHM2, CAMKMT, CAMSAP1, CAPN7, CAPRIN1, CAPZA2, CARD11, CARF, CASD1, CASP8, CAST, CBX7, CCAR1, CCDC91, CCNB1IP1, CCNK, CCNT1, CCNT2, CCNY, CCSER2, CD164L2, CD226, CD302, CD58, CD79A, CD86, CDC40, CDC50A, CDC73, CDK12, CDK13, CDK19, CDK5RAP1, CDK8, CDNF, CDPF1, CDS2, CELF2, CEMIP2, CEP162, CEP170, CEP290, CEP350, CEP83, CEP85L, CEPT1, CERS5, CERT1, CFAP69, CGNL1, CHCHD3, CHD1, CHD1L, CHD6, CHFR, CHM, CHORDC1, CHUK, CIB3, CIITA, CLASP1, CLCN6, CLEC16A, CLEC17A, CLYBL, CMC1, CMSS1, CMTM2, CNOT2, CNOT4, CNTLN, CNTRL, COBLL1, COG3, COG5, COMMD1, COMMD10, COP1, COPG2, COPS4, COPS7B, CPLANE1, CPNE2, CPQ, CPSF2, CPSF7, CR2, CRADD, CREBBP, CREBL2, CREBRF, CROT, CSNK1G3, CSPP1, CTDSP2, CTDSPL2, CTNNB1, CTPS1, CUL1, CUL2, CUL3, CUL5, CYP26A1, CYTH1, CYTIP, DARS1, DCAF1, DCAF13, DCAF17, DCAF4, DCAF5, DCLRE1C, DCP1A, DCP1B, DCP2, DCUN1D4, DDI2, DDX10, DDX17, DDX31, DDX50, DDX54, DDX6, DENND10, DENND1A, DENND1B, DENND4C, DENND5A, DENND6A, DERA, DEUP1, DGLUCY, DHX9, DIAPH2, DIP2A, DIPK1A, DMTF1, DMXL1, DNAJC1, DNAJC11, DNAJC13, DNAJC25, DOCK11, DOCK7, DOCK8, DONSON, DPP8, DPYD, DRAM2, DROSHA, DTWD2, DUSP11, DUSP22, DYNC2I1, DYRK1A, E2F3, EAF2, EARS2, ECD, ECE1, ECPAS, EDEM1, EEA1, EGLN1, EHBP1, EHF, EIF2AK4, EIF3A, EIF3E, EIF3H, EIF4EBP1, EIF4ENIF1, ELF1, ELK3, ELMO2, ELMOD2, ELOVL6, ELP4, EMC2, EP300, EP400, EPC1, EPC2, EPRS1, ERC1, ERCC6, ERN1, ERO1A, ESCO1, ESYT2, EVI5, EXOC2, EXOC4, EZR, FAF1, FAM117B, FAM120A, FAM120B, FAM120C, FAM135A, FAM13B, FAM184A, FAM20B, FAM89A, FANCL, FARS2, FBXL17, FBXL20, FBXL4, FBXL5, FBXO11, FBXO8, FBXW11, FBXW2, FBXW8, FCRL5, FCRLA, FGD1, FGGY, FHIP1B, FHIT, FIP1L1, FKBP15, FKBP5, FLCN, FLOT2, FLT4, FNBP4, FOXJ3, FOXN3, FRYL, FSIP1, FTO, FUBP1, FUS, FXR1, G3BP1, GABPA, GALC, GALK2, GALNT2, GALNT7, GAN, GANAB, GAR1, GARRE1, GBF1, GCFC2, GCN1, GDAP2, GDI2, GDNF, GEN1, GFM1, GFM2, GFPT1, GID4, GIT2, GLCCI1, GLG1, GLIPR1, GLS, GLYR1, GMDS, GMPS, GOLGA3, GOLGA4, GOLGB1, GOLPH3, GOLPH3L, GORASP2, GPATCH2, GPATCH2L, GPATCH8, GPCPD1, GPHN, GPS1, GRAP, GRB2, GRK4, GSAP, GSK3B, GSPT1, GSR, HAAO, HACD4, HACL1, HAUS3, HAUS6, HBEGF, HBP1, HBS1L, HCFC2, HDAC1, HEATR5B, HECTD1, HECTD4, HERC1, HERC4, HERPUD1, HERPUD2, HIBADH, HIC2, HIF1A, HIPK3, HIRA, HMG20A, HMGN3, HNRNPA2B1, HNRNPH3, HNRNPU, HORMAD1, HPS5, HSD17B12, HSF2BP, HTT, HUWE1, IBTK, ICE1, ICE2, IFRD1, IFT88, IKBKB, IKZF3, IL10RA, IL15, IL17F, IL5RA, ILF3, IMMT, INPP4A, INTS4, INTS7, INVS, IPO11, IPO8, IQCB1, IQGAP2, IRAK4, IRF2, IRF4, ISG20, ITCH, ITFG1, ITGA4, ITGAL, ITM2B, ITPR2, ITSN2, JADE2, JAK1, JCHAIN, JKAMP, JMJD1C, JMY, KANSL1, KANSL2, KAT2A, KAT6A, KAT6B, KCMF1, KCNAB1, KCTD18, KDM2A, KDM3A, KDM4C, KDM6A, KDM7A, KIF13A, KIF24, KIZ, KLHDC1, KLHL24, KLHL26, KLHL28, KLHL5, KLRB1, KMT2C, KMT2E, KMT5B, KMT5C, KPNA4, LAMP1, LARP4, LARP4B, LARS1, LARS2, LETM2, LHCGR, LHPP, LMAN2L, LMBR1, LMBRD1, LMLN, LNPEP, LPXN, LRBA, LRCH3, LRIG1, LRIG2, LRPPRC, LRRC40, LRRC8C, LRRK2, LSM14A, LYZ, MAML3, MAN1A1, MAP2K5, MAP2K6, MAP3K2, MAP3K20, MAP3K3, MAP4K5, MAPK1, MAPK9, MAPKAP1, MARK3, MBD2, MBD5, MBNL1, MBNL3, MBTD1, MCOLN2, MCUB, MDFIC, MDM4, MDN1, MED13, MED13L, MED23, MED27, MEIS1, METAP1, METAP1D, METTL25, MFF, MFSD1, MGA, MGME1, MINDY2, MINDY3, MINK1, MIPEP, MLLT10, MOB1A, MON2, MORC3, MRPS27, MRRF, MS4A6A, MSANTD2, MSH3, MSI2, MSL1, MSL2, MSRB3, MTA3, MTF2, MTHFD1L, MTMR10, MTMR2, MTR, MTREX, MTRR, MVB12B, MYCBP2, MYCBPAP, MYO9A, MYOZ3, MYSM1, MZB1, N4BP2L1, NAA15, NAA16, NAA25, NADK, NAP1L1, NARS2, NBEAL1, NBR1, NCBP1, NCOA2, NCOA4, NCOA5, NCOR1, NDUFAF2, NDUFAF7, NDUFS4, NEK9, NETO2, NF1, NFATC3, NFKB1, NFYC, NGLY1, NHSL2, NIBAN2, NIPA2, NIPAL3, NIPBL, NKTR, NLK, NLRP7, NME7, NNT, NOL10, NOP58, NOTCH2, NR2C1, NR3C1, NR3C2, NR6A1, NRG1, NSD1, NSMAF, NSUN2, NT5C2, NT5DC1, NT5DC3, NUBPL, NUMB, NUP210, NUP42, NUP50, NXF1, NXPE3, ODF1, OGA, OGDH, OGT, OLA1, OMA1, OPA1, ORC4, ORC5, OSBPL10, OSBPL11, OSBPL8, OSBPL9, OSTF1, OXNAD1, OXSR1, PABPC1, PACS1, PAK2, PAN3, PANK2, PAPOLA, PAPOLG, PARG, PARP15, PARP8, PARP9, PARVG, PCCA, PCF11, PCMTD1, PCNX1, PCNX4, PDCD4, PDCD6IP, PDS5A, PDSS2, PEAK1, PER3, PERP, PEX13, PFKFB3, PHACTR4, PHAF1, PHC3, PHF14, PHF20L1, PHF21A, PHF3, PHKA2, PIAS1, PIAS2, PICALM, PIGN, PIGU, PIK3C2A, PIK3C3, PIK3R5, PIP, PIP4K2C, PITPNA, PIWIL2, PKD2, PKN1, PLD3, PLEKHA2, PLEKHG1, PLEKHG3, PLEKHM3, PLSCR4, PM20D2, PML, PNISR, PNPT1, POLR2B, POLR3A, POLR3E, POT1, POU2AF1, POU2F1, POU2F2, PPHLN1, PPIP5K2, PPP1R10, PPP1R12B, PPP2R2A, PPP2R2D, PPP2R3C, PPP2R5C, PPP2R5E, PPP3CA, PPP3CC, PPP3R1, PPP4R2, PPP4R3A, PPP4R3B, PPP6R3, PRCP, PREP, PRKRA, PRMT2IP, PRMT3, PRMT7, PROX1, PRPF39, PRPF40A, PRPSAP2, PRRC2C, PRSS57, PRTG, PSEN1, PSMD1, PSMD12, PSMD14, PSME4, PSPC1, PTCD3, PTEN, PTGES3, PTPN1, PTPN2, PTPN9, PTPRC, PTPRK, PUM1, PUM2, PUS10, PUS7, PYGO1, QRICH1, QTMAN, R3HCC1L, R3HDM2, RAB11A, RAB11FIP2, RAB11FIP3, RAB31, RAB33B, RAB3GAP1, RAB3GAP2, RAB4A, RAB8B, RABGAP1, RABGAP1L, RABGEF1, RAD21L1, RAD51B, RAF1, RALGAPA1, RANBP2, RAP1A, RAP1GDS1, RAPGEF2, RARA, RASA2, RASGEF1B, RASGRP1, RASSF3, RASSF8, RB1CC1, RBBP6, RBL2, RBM26, RBM33, RBM39, RBM43, RBM5, RBM6, RBPMS, RC3H1, RCAN1, RCAN3, RCL1, RCOR1, RCOR3, RDH11, RECQL5, RELCH, REPS1, RESF1, REV3L, RFTN1, RHOA, RHOT1, RHOU, RIMS4, RLF, RMND5A, RMND5B, RNF111, RNF130, RNF216, RNF38, RNGTT, RNPC3, ROCK1, ROCK2, RP2, RPRD1A, RPS6KA5, RPTOR, RREB1, RSBN1, RSBN1L, RSF1, RSRC1, RSU1, RUFY1, RUFY2, SACM1L, SAMHD1, SAMTOR, SAXO6, SCAF11, SCAF8, SCAMP2, SCAPER, SCFD1, SCFD2, SCML2, SCML4, SDHC, SDR16C5, SEC16A, SEC24A, SEC24B, SEC24D, SEC61A2, SEL1L, SEL1L3, SELENOI, SEMA3C, SEMA6D, SENP6, SERBP1, SETD2, SETD3, SETD5, SETX, SF3A3, SF3B1, SF3B3, SFI1, SFPQ, SGK3, SIAH1, SIL1, SIMC1, SIN3A, SIRT1, SKAP2, SKIC3, SLA, SLAIN2, SLC15A2, SLC18B1, SLC1A3, SLC23A2, SLC25A13, SLC25A26, SLC25A36, SLC27A4, SLC30A7, SLC30A9, SLC35E3, SLC38A1, SLC38A2, SLC38A3, SLC38A9, SLC41A2, SLC43A1, SLC46A2, SLC9D1, SLF1, SMAD2, SMAD4, SMAD7, SMAP1, SMARCA2, SMC5, SMCHD1, SMG1, SMPD3, SMURF1, SNAI2, SNAP23, SND1, SNRPE, SNX1, SNX13, SNX14, SNX2, SOS1, SP140, SP3, SPAG6, SPATA18, SPG11, SPIDR, SPOP, SPPL3, SPTSSA, SRBD1, SREK1, SRFBP1, SRP72, SRSF10, SRSF11, SSH2, ST3GAL3, ST8SIA4, STAG1, STAG2, STAG3, STAM2, STAP1, STAT1, STAT3, STAT5B, STAU2, STK24, STK33, STK4, STRN, STRN3, STX16, STX18, STX5, STX8, STXBP3, SUCLG2, SUPT3H, SUPT7L, SYK, SYNCRIP, TAB3, TAF15, TAF2, TANGO6, TAOK1, TASOR, TASOR2, TATDN3, TBC1D1, TBC1D22A, TBCK, TBK1, TBP, TBPL1, TCAIM, TCERG1, TCF12, TCF4, TDRD3, TENT2, TES, TEX9, TFB1M, TFCP2, TFEC, TGDS, TGFBRAP1, THADA, THOC2, THOC3, TIAM2, TIMM23, TIMMDC1, TJP1, TLK1, TM6SF1, TM9SF2, TM9SF3, TMCC1, TMED2, TMEM115, TMEM123, TMEM131, TMEM135, TMEM161B, TMEM163, TMEM165, TMEM181, TMEM240, TMEM33, TMEM62, TMF1, TMOD3, TMX3, TNFAIP8, TNFRSF1A, TNFRSF1B, TNKS2, TNPO1, TNPO3, TNRC6A, TNRC6B, TOP1, TOP2B, TOR1AIP1, TP53BP1, TPCN1, TPK1, TPM3, TPP2, TRABD2A, TRAF3IP2, TRAF5, TRAM2, TRAPPC11, TRAPPC8, TRIM22, TRIM27, TRIM33, TRIO, TRIP11, TRIP12, TRIP4, TRPC4AP, TRPM7, TRPS1, TRRAP, TSC1, TSC22D2, TSC22D4, TSLIG3B, TSPAN17, TSTD3P, TTBK2, TTC14, TTC21B, TTC27, TTC28, TUBGCP3, TUBGCP5, TULP3, TXLNA, TXNDC11, TXNDC5, U2SURP, UBAP2, UBE2D2, UBE2G1, UBE2L3, UBE3A, UBE3C, UBE4B, UBL3, UBN2, UBQLN1, UBR1, UBR2, UBR3, UBR4, UBR5, UBTD2, UBXN7, UCHL3, UFL1, UGGT1, UHMK1, UIMC1, UQCC1, URB1, URI1, USO1, USP14, USP15, USP25, USP3, USP34, USP38, USP45, USP47, USP48, USPL1, UTP20, UVRAG, VAPA, VAPB, VCAN, VEZT, VPS13C, VPS13D, VPS41, VPS53, VPS54, VTI1A, VWA8, WAC, WAPL, WASHC4, WASHC5, WASL, WDFY3, WDPCP, WDR19, WDR20, WDR33, WDR41, WDR43, WDR5, WDR7, WDR70, WDR72, WIPF1, WIPI2, WWOX, XAF1, XIAP, XPA, XPO4, XPO6, XPOT, XPR1, XRCC4, XRCC5, XYLT1, YEATS2, YIPF6, YLPM1, YME1L1, YWHAE, ZBTB20, ZBTB25, ZBTB44, ZC3H13, ZC3H6, ZC3HAV1, ZCCHC7, ZCCHC8, ZEB2, ZFC3H1, ZFP30, ZFX, ZFYVE16, ZMAT3, ZMYM1, ZMYM2, ZMYM4, ZMYND8, ZNF106, ZNF124, ZNF148, ZNF16, ZNF185, ZNF23, ZNF25, ZNF250, ZNF274, ZNF283, ZNF292, ZNF337, ZNF362, ZNF383, ZNF398, ZNF407, ZNF41, ZNF451, ZNF546, ZNF564, ZNF566, ZNF569, ZNF609, ZNF624, ZNF644, ZNF655, ZNF879, ZNHIT6, ZNRF2, ZRANB1, ZRSR2, ZXDC, ZZEF1

Column: 41467_2022_33140_MOESM5_ESM.xlsx-322320_3_data_set_6842449_rh6lh-MIC_Knn_m2
Caption: segregation, we identified pathways that are differentially weighted in each microglia subtype using gene module**2**  Supplementary Data 2
Genes (978): AASS, ABCA3, ABCB4, ABCC1, ABCC5, ABCD1, ABHD12, ABHD17C, ABI2, ABI3, ABI3BP, ABR, ABT1, ABTB2, ACAP1, ACBD3, ACIN1, ACLY, ACSF2, ACSL1, ACSL4, ACTA2, ACVR1B, ACY3, ADA, ADAM28, ADAM33, ADAMTS10, ADAMTS14, ADAMTS2, ADAMTSL2, ADAP1, ADGRD1, ADGRG1, ADI1, ADRB2, AGAP1, AGBL2, AGBL3, AGO2, AGO4, AHSG, AKAP14, AKAP8, AKAP8L, AKIRIN1, AKNA, AKT1, ALG12, ALOX12, ALOX5AP, ANGEL1, ANGPT2, ANGPTL3, ANGPTL4, ANKRD11, ANKRD16, ANKRD55, ANKS3, ANO8, ANXA5, AP1B1, AP1S2, APLF, AR, ARAP1, ARAP3, ARFGEF3, ARG2, ARGLU1, ARHGAP18, ARHGAP27, ARHGAP39, ARHGAP9, ARHGEF10L, ARHGEF19, ARHGEF2, ARHGEF40, ARRB1, ASAH1, ASAP1, ASAP2, ASTN2, ATP10B, ATP6V0A1, ATXN2, ATXN7L1, AVP, AVPR1A, B4GALNT3, B4GALT1, BACE2, BAG3, BCAT1, BCL2, BCL2L1, BCL2L11, BDH2, BIN2, BLM, BMPR2, BPIFA3, BRD1, BTNL2, C11orf65, C12orf57, C18orf63, C19orf12, C1D, C5AR1, C5orf15, C5orf58, CA5B, CABLES1, CABYR, CACNA1A, CACUL1, CAGE1, CALB2, CALU, CAMK1D, CAMK2G, CAMTA2, CAP1, CAPN3, CAPZA1, CAPZB, CASK, CASS4, CASTOR2, CATSPER2, CBL, CBR3, CCDC146, CCDC200, CCDC32, CCDC34, CCDC88B, CCDC93, CCM2, CCNB2, CCNC, CCSAP, CD244, CD276, CD48, CD53, CD5L, CD80, CD83, CDC42SE2, CDHR3, CDKN2AIP, CDYL, CDYL2, CECR2, CEP104, CEP250, CEP89, CERK, CERS6, CFAP141, CGAS, CHI3L1, CHL1, CHLSN, CHRNB3, CHRNB4, CHST11, CKLF, CLCNKB, CLEC5A, CLEC7A, CLMN, CLNK, CMC2, CMIP, CMTM7, CNIH3, CNPY3, CNTNAP5, COL11A1, COL19A1, COPA, COQ8B, COQ9, COTL1, CP, CPB2, CPEB3, CREBZF, CRK, CROCC, CSF1R, CSRNP2, CTC1, CTCF, CTNNA1, CTNND1, CUX1, CXCL16, CYFIP1, CYGB, CYP19A1, CYP26B1, CYP2R1, CYP3A4, CYRIB, CYTH4, DACT3, DAGLB, DARS2, DCAF10, DCAF12, DCBLD1, DCLK2, DCTN4, DENND2D, DENND3, DESI1, DGCR8, DGKE, DGKZ, DHX34, DISC1, DLGAP4, DNAAF9, DNAJB12, DNAJC17, DNAJC2, DNAJC3, DNM1L, DNM2, DNMT3A, DOK6, DOP1B, DTNA, DTX2, DUOX1, DUSP16, DVL2, ECHDC2, ECHDC3, EEF2K, EFHD1, EFR3B, EHD4, EHMT1, EIF4G3, ELAPOR1, ELAVL3, ELL2, ELP1, EMID1, EML4, ENG, ENGASE, ENO4, EPB41L1, EPS15L1, EPS8, ERF, ERI3, ERO1B, ESAM, ETF1, ETV5, EVL, EYS, EZH1, F2RL1, F8, FAH, FAM149A, FAM193A, FAM222B, FAM227B, FAM3B, FAM53B, FANCB, FARP1, FAXDC2, FBN2, FBP2, FCHO1, FCRL1, FDFT1, FERMT3, FES, FFAR4, FGD5, FHIP2B, FIBCD1, FILIP1L, FLT1, FLT3, FLYWCH1, FMNL1, FMNL2, FMNL3, FMO4, FN3KRP, FNDC3B, FOXK1, FOXP4, FRAS1, FRMD3, FRMD4B, FRMPD2, FRMPD4, FSCN1, FXYD5, GALR1, GAS7, GATAD2B, GBX1, GCC2, GCNT1, GGA2, GJA9, GLCE, GLDN, GLIPR1L2, GLRA2, GLS2, GNA12, GNB1, GNB5, GNE, GNPTG, GON4L, GPNMB, GPR157, GRAMD1A, GRAMD2B, GRID2IP, GRIK5, GRK3, GSE1, GSTO2, GTF2F2, GTF2I, GUCY2C, H2AC6, H2BC18, HAUS1, HAVCR2, HCLS1, HCRTR2, HDAC5, HDGFL3, HDX, HEXD, HIPK2, HIVEP3, HLTF, HM13, HMG20B, HNRNPA3, HPCAL1, HPS4, HSD3B7, HSF1, HSPA12B, HSPG2, HVCN1, IFI30, IFNGR2, IFT54, IKBKE, IL17RA, IL1B, IL20RA, IL20RB, IL21R, IL2RA, IL3RA, IL4R, IL6R, ILK, INPP5B, INPP5D, INSC, INTS9, IPCEF1, IRAK2, ITFG2, ITGA5, ITGAV, ITGAX, ITIH2, ITIH4, ITPA, ITPKB, IVD, JAZF1, JDP2, JPT2, JUP, KALRN, KANSL1L, KAT5, KAT7, KATNIP, KCNAB2, KCNH7, KCNK13, KCNMA1, KCNMB1, KCNN3, KCNT2, KDELR3, KDM2B, KDSR, KHDC4, KHDRBS1, KIAA0232, KIAA0930, KIAA1671, KIF26B, KIF3C, KIRREL1, KLHDC2, KLHL22, KLHL4, KPNA1, KPNA6, KRAS, KSR1, KYNU, L3MBTL1, LAMC1, LAMC3, LARP1, LASP1, LCP1, LDLRAD4, LDLRAP1, LEP, LEPROT, LIX1L, LONRF3, LOXL3, LPGAT1, LPP, LRP1, LRRC18, LRRC4, LRRC8D, LRRK1, LSP1, LST1, LY86, LY9, LYN, MACF1, MAFK, MAGI3, MAN1C1, MAN2A2, MAP2K1, MAPKAPK2, MARK1, MARK2, MAST3, MATK, MATN2, MB21D2, MBD3, MCM3AP, MCMDC2, MCOLN1, MCTP1, MDC1, ME2, MED15, MED28, MEGF11, MEGF8, METTL21A, METTL3, MFNG, MFSD11, MFSD2A, MFSD6, MIB2, MICAL1, MICAL3, MKNK1, MKNK2, MLLT6, MLXIP, MLXIPL, MMP14, MMP20, MOB1B, MPRIP, MPZL1, MRC2, MROH1, MSN, MTCL2, MTERF1, MTHFR, MYLK, MYO18A, MYO19, MYO1E, MYO1F, MYO9B, MYOF, NAA20, NAAA, NAALAD2, NABP1, NAE1, NAGA, NAV1, NCKAP5L, NCOA3, NCOR2, NDEL1, NECAP2, NECTIN3, NEK6, NEK8, NELFB, NFAT5, NFATC2, NFE2L3, NFIC, NFKBIZ, NIBAN1, NINJ2, NINL, NLGN3, NLRC3, NLRP1, NLRP3, NNAT, NOL4L, NOM1, NOP14, NOS1AP, NOTCH1, NPFFR1, NPTN, NQO2, NRP2, NSMCE2, NTRK3, NUDT3, NUFIP2, NUP43, NVL, NXN, OFD1, OLR1, OPRM1, ORAI1, OSGEP, OTUB2, OTULINL, P2RX7, P4HA3, PACS2, PACSIN2, PADI2, PAFAH1B1, PAH, PALD1, PANX3, PAPPA, PAPPA2, PARP16, PARP4, PATJ, PAX8, PCSK2, PCSK5, PCSK6, PDIA3, PDPK1, PDZK1IP1, PDZRN3, PEBP4, PEX7, PGPEP1, PGS1, PHC2, PHF20, PHF8, PHKG2, PI4KA, PIEZO2, PIGB, PIGZ, PIK3AP1, PIK3CD, PIN1, PKD1, PLA2G15, PLAU, PLB1, PLCD1, PLCG2, PLD2, PLD4, PLEKHM2, PLEKHO1, PLPP4, PLXDC1, PMCH, PNN, POLG2, POLR3F, PPA1, PPARA, PPARD, PPARGC1B, PPCDC, PPFIA1, PPFIA4, PPIL2, PPIL4, PPL, PPP1R13B, PPP1R16B, PPP1R37, PPP1R3E, PPP2R1B, PPP2R3A, PPP4C, PPP6R2, PPT1, PPWD1, PRC1, PREX1, PRICKLE2, PRKAG2, PRKAG3, PRKAR2A, PRKCB, PRKCE, PRKD2, PRKRIP1, PRKX, PRP4K, PRPF40B, PRR14L, PRRC2B, PRUNE2, PSAP, PSIP1, PTCH1, PTGR3, PTGS1, PTK2B, PTPRG, PTPRM, PUM3, PXDC1, PYHIN1, QSOX1, RAB11FIP1, RAB1A, RAB7A, RAC1, RAD51D, RADIL, RALYL, RANBP9, RAP1GAP2, RAPGEF1, RAPH1, RASA1, RASAL3, RASD2, RASGEF1C, RASGRP3, RASGRP4, RB1, RBM19, RBM23, RBM34, RBM4B, RBMX2, RBP7, RCCD1, RCSD1, RECK, RGL3, RGS1, RGS10, RHBDF2, RHEB, RIC1, RIGI, RILPL1, RILPL2, RIN2, RIPK1, RMDN1, RMDN3, RNF121, RNF19B, RNF213, RNF4, RNLS, RPS6KA1, RRAS, RRBP1, RSAD1, RSPH3, RSRC2, RSRP1, RUSC2, SACK1B, SAMD4A, SAMD4B, SANBR, SARM1, SASH1, SASH3, SAT1, SCAMP4, SCARB2, SCLY, SCNN1B, SCUBE3, SDHB, SDR42E2, SDR9C7, SEC14L1, SELENOO, SELENOT, SELPLG, SEMA4D, SEMA4F, SETDB1, SFMBT2, SFT2D1, SGCG, SH3BP1, SH3BP4, SH3RF3, SH3TC1, SHISAL2A, SHLD1, SHOC1, SIGLEC1, SIK2, SIN3B, SIPA1, SIPA1L3, SIRPA, SIRT3, SKI, SKIL, SLAMF7, SLC11A1, SLC12A9, SLC15A3, SLC16A4, SLC16A7, SLC1A1, SLC20A1, SLC23A3, SLC25A17, SLC25A29, SLC25A33, SLC25A44, SLC26A11, SLC26A4, SLC2A5, SLC35A1, SLC37A2, SLC39A11, SLC43A2, SLC45A4, SLC5A2, SLC6A6, SLC7A1, SLC8B1, SLC9A7, SLC9A8, SLC9B1, SLCO2B1, SLFN5, SLIRP, SMAD3, SMAD6, SMARCC1, SMARCD3, SMG5, SMIM7, SMYD4, SNAPC5, SNRNP70, SNRPG, SNTB1, SNTB2, SNTG1, SNTG2, SNX10, SNX25, SPACA6, SPAG9, SPECC1, SPEM1, SPEN, SPI1, SPMAP2L, SPRED1, SPRED2, SPRTN, SQSTM1, SREBF2, SRRM2, SRSF12, SRSF5, SRSF7, SSBP4, SSH1, ST20-MTHFS, ST6GAL1, ST6GALNAC1, STAB1, STAMBPL1, STARD13, STARD3, STAT5A, STK10, STK32C, STK35, STK38L, STN1, STOX1, STX12, STX2, SUGCT, SULT1C2, SUPT6H, SUSD3, SUV39H2, SYNE3, SYT17, SZRD1, TATDN1, TBC1D16, TBC1D30, TBC1D9, TBCD, TCN2, TECPR2, TEP1, TET3, TFAP2C, TFEB, TG, TGFB1, TGFBR1, THBS2, THEM4, THRAP3, TIGAR, TIMM22, TIMP2, TIPE3, TLE3, TLN1, TLR2, TMC7, TMCO4, TMED8, TMEM132E, TMEM164, TMEM184B, TMEM192, TMEM204, TMEM220, TMEM248, TMEM268, TMEM38B, TMLHE, TMPRSS9, TNFRSF10D, TNFSF12, TNFSF13, TNPO2, TNRC18, TNS3, TOP6BL, TRAF3, TRAF3IP3, TRAK1, TRANK1, TRAPPC9, TRERF1, TRIM44, TRIOBP, TRNAU1AP, TRPC5, TSEN54, TSPAN9, TTC17, TTC5, TTLL1, TWF2, TXNIP, UBAP1, UBASH3B, UBE2G2, UBE2R2, UCK2, ULK2, ULK4, UPF2, UPK1B, UQCC5, USP10, USP4, UST, VASH1, VAV1, VAV2, VDAC2, VGLL4, VIPR1, VPREB1, VPS13A, VPS35L, VPS9D1, VWCE, WBP1L, WBP2NL, WDFY4, WDR81, WFS1, WHRN, WSCD1, WWP2, XRCC6, YAF2, YARS1, YPEL1, YPEL2, YWHAH, ZBTB4, ZBTB46, ZC3H3, ZC3HAV1L, ZCCHC14, ZDHHC14, ZDHHC20, ZDHHC5, ZDHHC8, ZFP36L1, ZKSCAN5, ZMIZ1, ZNF140, ZNF175, ZNF273, ZNF347, ZNF385B, ZNF445, ZNF585B, ZNF592, ZNF618, ZNF652, ZNF653, ZNF667, ZNF692, ZNF791, ZNF827, ZRANB2, ZSCAN30, ZSWIM4
